Gene lists read by software from the paper's tables and supplementary files (Rummagene). Names were converted to human gene symbols, whatever the organism studied; row order is not kept.

Genes (27): AGPAT4 CDKN1C CEP135 CRLF3 EPB41L4A FNIP1 GNLY IL12RB1 IL18BP INPPL1 LARP4 LPGAT1 MAML2 NET1 NIN OSBPL5 PALLD PDE3B PGRMC2 RNF144A RORC TAGLN TBC1D4 TENT5A TGFBR2 TIGD7 TIMP1
Column: zr-41-5-557.nxml--Gene_name
Caption: down-regulated, and 27 showed different expression directions in TMs and humans with advancing age (**Table 1**)  Age-related DEGs in Tibetan macaques with opposite expression to humansNET1MAML2TBC1D4LPGAT1CEP135TGFBR2LARP4NINRORCRNF144APGRMC2TIGD7CRLF3FNIP1PDE3BOSBPL5CDKN1CIL18BPPALLDEPB41L4AINPPL1IL12RB1TIMP1GNLYFAM46ATAGLNAGPAT4

Paper: PMC7475009
